Gene lists read by software from the paper's tables and supplementary files (Rummagene). Names were converted to human gene symbols, whatever the organism studied; row order is not kept.

Genes (1991): ITPR2 RNASEH2A IL26 PSTPIP2 HK1 ID2 SIGLEC9 LCP2 RIGI NKX2-1 DNAJA2 PTPN6 ROR2 OGG1 TPT1 PIAS4 ABHD5 ADRB3 USP33 FABP5 MFN1 ATF2 FN1 SLC1A2 IFNAR2 GALNT3 GPSM3 FEN1 THEM4 GATA3 PRCP PCYT1A GNRH2 FBXO45 ARID1B TRAF2 LIPE C1QTNF1 SYK CTSS IL11 CRY2 ALOX12 C9 MFN2 APOA1 TTR SUV39H1 LRRC17 KNG1 RNF5 ABCA4 DGKZ PRELP RTKN PYDC1 FOXP3 SOD2 WDR77 AVP GAB3 MAPT UBA7 DAGLA CHRM3 CCL20 TGFBR2 ZBTB16 PGS1 APP HP1BP3 MECP2 TRIM24 HTR7 NPC2 PTGER3 ARIH2 STX18 RETN HAVCR1 WNT3A FCER1G KLF11 STAR DICER1 KHDRBS2 RXRG S100A8 CCL5 ATP6V1C2 SELPLG KMT2D SLAMF9 NFAT5 VCAN GPR37 CXCL10 MAPK9 SLC20A2 SYVN1 DUSP1 FGFR3 HGF TINCR IL37 SAMSN1 SMARCA5 MUC13 EPHA2 FGF21 OSMR LDLR PGR ERBB4 AGT BATF PDLIM2 ARID1A CBX5 RUNX1 ADIPOQ TNIP1 PTX3 VDR ERC1 TNFAIP3 DMD GRIN2A NANOG RETNLB PTGIS SGTA TAB1 DYNLL1 NFATC3 CWH43 PKM KREMEN1 SOCS6 ARHGEF17 SMTNL1 PCDH11Y ADAR NOD2 RORA VRK2 ZBED2 FOS ABCA1 HPGDS IREB2 ASAH1 BMP6 KRT17 PLA2G2D BCL6 CD38 MAP2K4 RNF31 AKT1 TGFB2 MAPK3 SELP HOXA10 SOX7 PRKD1 IFNL2 GHRHR HIRA PSMD14 SDC3 SP4 BMP7 DRD1 HSPB3 PEMT THBS1 MYF6 ASIP TNFSF11 DUSP11 MAFB LEF1 IRF4 MKKS IL36B LIMA1 GPS1 TGFB1 NFKB1 ITGB1 NFATC4 CD40LG THAP11 LAMA5 HDAC4 IL16 IL33 CAMP USP38 WDR83OS ARHGAP21 PDGFB IPMK NLRP2 NUP62 TLL1 PARP1 CCN3 SEMA7A GDF11 EIF2AK1 MYC ITCH EGLN1 MAP3K7 GUCA2B SOCS3 HOXA13 POU2F2 CDK5 BABAM2 FOSL1 PROC RARA CMTM3 FBN1 COP1 NR1H2 IL20RA TAFA4 RHOB ADM RTN4 MEF2D SOX11 SERPINA3 MDK ALOX5 CACNA1A HCAR1 LRG1 PEAR1 TRIM21 ILF2 USP19 PDPK1 SIGLEC11 AGTR1 IL12B IRF1 CX3CR1 CARM1 GNA14 BDKRB2 GPR68 SIM1 FLT4 PFKFB3 BTNL2 PTAFR TAX1BP3 FLT3LG HES1 ARHGEF1 SP7 FGF19 MED14 IRS2 USP47 UBQLN2 CYP2C8 IRF2BP2 FGF2 SPIC CEMIP NRG1 EIF6 POLDIP2 LUC7L3 FOXP1 SLC9A3 MAP2K3 DOCK10 NR2F2 COL3A1 TREX1 FAT1 NBEAL2 SIX2 PPARG HSP90B1 RNASEH2B POGLUT3 PARP2 HAND2 SULT1E1 ESR2 GPS2 NTRK1 TWIST2 MMUT TBXA2R BRAF GLIS2 GALNT2 TFCP2 ATP6V0C PRKCB ANKRD17 NFKBIA PROK2 ING1 MDM4 ATAD3A EIF4EBP3 PTGER4 IL32 MARCHF2 DDIT4 CTTN HOXA3 SGMS2 APEX1 GAST HFE SPIN1 EPCAM PPARA MAP2K6 VTN ELOVL3 COL6A2 PRKCH ATG5 SETX FTMT PADI4 ZEB1 IL1B HMOX1 CD28 IKBKB RXRA SPATA2 C1QA EPO NR4A3 PLG ERG C7 PGLYRP2 AMBP EFNA5 NUCB2 BSCL2 NR1H3 ST6GALNAC2 MKNK1 TRAF5 HSPB1 NCSTN USP22 JAGN1 QKI MEF2C RNF168 CEACAM1 SAV1 MAPKAP1 ZNF106 MALT1 FOXA1 FGFR2 PDGFC UCN PIWIL4 SPINDOC BDNF ATP6AP2 CFHR3 CEBPA RGS4 IKBKG C3AR1 HDAC3 CXCR3 EMC6 SERPINB7 CRY1 OGT GUSB ARL6IP1 APOL1 CAV1 LOXL1 ADORA2B LPA RARG IFNL4 IL38 COMMD1 MACROD1 RBP4 CTCF ITGAL FANCC RELA ZNF710 NPR1 SERPINF1 HOXA7 FBXO32 LTBR MYB HECTD2 CCR7 PRKCD F3 SLC22A5 STING1 FKBP10 PEBP4 EBI3 CCL4 JAK1 USP36 SLC2A12 FADD BANF1 CEP120 CYP19A1 OGA TLR3 EDNRA VEGFA ZNF148 NLRP12 MIB2 GNB2 CXCL12 CD5 ACVR1 CLEC1B CYBB STS RARRES2 CCL19 BID RRAS2 NSD2 UBR5 DEPTOR KL ACVR1C FCGR2B SHC1 CAV3 CCDC88A FGFR1 IL22RA1 S1PR3 THRA GAPDH DOCK8 SP100 TNFSF10 IFNA7 TMEM178A PTPRC OPRK1 BRD4 NLRC5 ERF XPA C6 CD2 DLX5 NLRP10 NEDD9 HIC1 IL22 CD47 RAPGEF3 CEBPB KDM3B ZSCAN1 IFI30 WNT10B CYP2J2 DAB2 CD36 TLR5 GHRH PIGR MEOX2 SIRPA NEU3 CD83 ZNF217 LECT2 NFKBIE GRN LATS2 ACOD1 SOCS2 PDLIM7 GLI1 ABRAXAS2 RUBCN WNT3 ACE2 PIK3CG FOXC1 ELAVL1 CSF1 GNB1 STAT6 LBH VEGFD IRF2BP1 ENPP1 HSPD1 VGLL3 HTR2B HIF1A SALL4 CLEC4G CD14 ISG15 GNAQ SIGIRR TSC1 CASR KCNJ10 TNFAIP8 SOD1 SWAP70 CDK5R1 ALOX15 DMP1 FGD3 HMGB1 MFAP5 ADAMTS12 BASP1 TFEC NR1H4 NECTIN1 HRG SHH CCN5 PRODH TXN KLHL40 LGR5 EDN1 HDAC6 AQP11 F2 DKK2 MMP2 INHBA NGF EREG ORMDL3 STAG2 NDUFS4 SLC2A1 XRCC5 CDK1 TCF12 CD40 ETV4 IRGM TRPV1 ADORA3 FOXM1 ZSCAN18 TG SMARCA4 CCR3 SCN9A CCN2 ZSCAN20 TNNC1 FGF1 PRKCE MEF2A TRPA1 PIK3CA GNPAT EEIG1 HSPA5 EIF4EBP1 FZD2 ANGPTL4 ALB CRKL COCH NFATC1 CISH GSDME IL17RA SMAD9 PANX1 BECN1 CCDC47 ITGA9 CHGA DUSP14 MSLN IFNA10 MRTFA SMAD1 MYO5B PLA2G2E FZD5 FOXQ1 DDB2 IFNL3 APOD KHK SFTPA1 FGF4 CYSLTR1 MAPK7 PALMD LRP5 MTOR SASH1 EGLN3 IFNA17 MERTK PTHLH CLEC14A ZBP1 GPR132 ING2 INSR CTSK TAC1 POLDIP3 TH ATG9B LPIN1 RRAGA KDM6B INPP4B SLC15A4 TIFA PRDM16 RGS2 LMTK1 ATP2A2 GSTO1 MAP1B EHF FOSL2 PLAU CARD16 RIPK3 GHR ELK1 ECSIT BSG PON1 PSMB8 SLC6A4 TFAP2A DTYMK PKP2 NCR2 LAMA3 PTPN11 SPHK1 CAMK2A NEU1 SETD2 RHOA SLC2A3 TGFBR1 FAP SLC52A1 KLK5 HSF1 IFNA5 SPP1 ARNT ZBTB7A CRTC1 RASSF1 EHD2 COPA MLST8 WWP2 PADI2 TASL CYP7A1 TFAP2C HAVCR2 MYOD1 LRP6 SPOP TNFSF15 PNPLA2 BTK GFI1 AGK NONO GPNMB IL23A RPTOR CTSC SPIB MAS1 TLR6 SGK1 TLN1 DUSP2 C1QTNF12 PSMB11 HMG20A PDE10A CXCL2 MMP9 CAV2 CHGB DPH5 CREB1 MANF FLCN TYK2 VSIG4 IL1R2 SRC RRP15 PSEN1 NLRP6 TRPM2 IFNL1 CD5L MSR1 CRH VLDLR LAMB2 GSK3B HOXC8 EP300 IRAK1 SCARB1 ABCB4 ODC1 EDN2 SELL CLEC4E F2RL1 OXTR GATA6 CHD1 GPR84 IL3 MED21 IL9 MMP12 TRIB3 IMMT NFKB2 TRPS1 CXCL6 EPS15 THBS2 FTO TRIM16 ST8SIA1 CHD4 IL18R1 KIFAP3 PARG ATG16L1 ALPL MFAP4 KIT C3 RGS10 ADAMTS3 LMTK3 FAS SEPHS1 COL6A1 MVP IFNA6 ERBB3 KCNN4 CD200R1 KLRC2 CIP2A MAP3K14 BHLHE40 CASP8 TAB2 ARRB2 KLF4 LPIN2 BMX CLDN7 NLRP9 CHUK IL13 IL4R STAMBPL1 SELENOK PPP2CA TFRC TET2 EED TGM2 APCS DDX5 DSP FOLR1 BLK NLRP1 PLAUR CLEC4A PIM3 PILRA IL27RA NOTCH2 AKIP1 GPR174 NOSTRIN GPBP1 GAB1 GABARAPL1 AK1 CNTF EEF1A2 SPI1 NRG2 TFEB NHERF1 B4GALNT1 CAT DAPK1 TCF3 FGF7 TP63 EIF2A RAB37 EPAS1 SORL1 IKBKE BMP10 MCOLN2 ADAM17 KLF5 PIP5K1A FDPS IFNA14 C5 CEACAM7 S1PR4 IFNW1 SCD KDM8 MAP4K4 LAS1L SDC1 THRB CCDC50 HNRNPU JAG1 ITK GLUL FNIP1 RUVBL1 ORM1 IRF3 MARK2 DACH1 MSX2 MRTFB LMO2 TRAF3IP2 STK11 ZBTB10 ICAM1 ADAP1 SIRT1 CFTR LEP MYBPC1 AIRE TAF4 IL17RD HINT1 PRDX4 SIX1 FABP4 VIPR1 ARRB1 RET ID3 BCL2 IFNA4 FCGR1A CBL PKD1 RIPK2 CREBBP TGIF1 GRP STIM1 TICAM2 WNT1 SOST S1PR1 MAOB POU5F1 TP53 OSM STC1 SELE MSC ITGB8 RLN2 MAEL CELA3B CSF3 PIK3R2 PNPLA1 CLIC1 ZNF224 IGF1 SREBF2 GRIP1 EGR1 F12 NQO1 EZH2 FABP3 TAC4 CLTRN ATOX1 ESR1 SGPP2 SNX27 SMAD4 CCL3 ADAMTS18 IL1A CITED2 PYDC2 FNDC5 SHANK3 PROX1 HOOK3 PRL STAU1 TUG1 MAP2K1 S100B LGALS3 WNT4 IL6ST ZBTB48 CLCN3 TET1 SARM1 NPC1 IFNA16 GPR4 KLK1 CCN1 BMP2 SIRT6 CHAF1B RIPK1 TLE1 FBXO42 HDAC11 SMAD6 TRAF3IP3 PIK3R1 LILRB4 NKX2-3 NTNG2 TBX5 HMGA1 PHLDA1 AGER PXDN FPR2 FSTL1 PLEKHA2 TAS1R3 SRSF1 GDF2 TSPAN33 RAD21 SP3 SCN7A NT5E ANKRD42 AKAP12 TSPO GSN TIMP3 IAPP METTL3 MYOF IL10RA IFNA8 FGF10 ADORA2A SLC7A2 UNC93B1 LUM PTK2 RBCK1 IZUMO1R MAPK8 OSCAR CFB DMTN RAC2 CD69 LIPA SUN2 CALCB RELB NOS3 KAT6A MYH10 ARF6 OLIG2 HSPB2 N4BP1 JAG2 SCAP WFS1 IGF2 TCF20 WT1 TNFSF14 HTT PARP9 CTNNB1 EGR3 SLC2A5 IGF2BP2 REL METTL4 YBX1 PIK3CD CAVIN2 JUNB CD276 SMARCB1 ZC3H14 POU2F1 APOA4 GPR34 NLRP3 CD99 POR ADA ATF3 WNT5A GLI2 NUP210 CLEC10A PCIF1 ABCG1 GCLM SERPIND1 EGFR TERT PAX5 PTGFR TNFRSF8 LLGL2 FZD9 PPARD LGALS8 ATP1B1 BTG2 MRGPRX3 ENTPD1 P2RX4 NR3C2 TLR9 B3GALT2 CH25H ALDH1A2 IL6R TMEM184A HOXA5 RUNX3 FFAR1 LHX1 SOX2 CGAS PARP14 TRIM3 MYL2 SLC5A1 CSF3R NOS2 LGR4 BCAP31 RPS6KA4 IGFBP3 TPSG1 FOXO4 IL9R SOX9 IGF1R DLX2 HVCN1 SERPINB3 IL17RB ZMPSTE24 NCOA2 PPARGC1A CX3CL1 SCGB1A1 CCL11 EPGN LRRK2 TRG TNFRSF18 IL2RA CBFB RBP3 FOXI1 TSKU CD8B ZBTB20 TSLP PRKAA1 WWTR1 TRAF3 BCKDK SLC35D4 CMPK2 PLA2G6 IFNB1 SOD3 ADRB2 EPHX2 SKIC2 RB1CC1 ELN STAT3 SPARC HRAS TNNI3 FRS3 ADRA1D ACKR2 IL7 PDGFD IFNE CREB3L1 GIPR WTAP RNF13 GSE1 EIF4B ILF3 ETV3 POU2AF1 MAPK1 SUMO3 TWIST1 SLC17A6 IRF6 TNFSF13B FERMT2 LGALS1 NOTCH1 USP50 SERPINB4 PSAT1 PLCG2 IL11RA TMEM79 TRD CDKN2A ADAMTSL2 IL6 KCNJ2 LEPR PAF1 PINK1 KLF3 RHO PTGER2 AGMAT AIM2 PLA2G4A TRIM28 GATA4 GATA1 FGB NR1I2 TAFAZZIN EFNA3 ZBTB44 CFP NFIC YTHDF1 OXT ANGPT2 INSIG1 ZFPM1 TSHZ3 GSTK1 BAX CD274 FOSB WNT7B SMYD1 EPHB1 FBXL4 GNLY FARP1 KDM1A ITGAV FOXO1 NR0B2 PTGIR NGLY1 MEN1 LCN2 HOXC9 TXNIP KLF6 IHH TCF7L2 TGFB3 CRP PTEN ILKAP MAP3K3 ATXN1 TREM2 NDP IKZF2 THBD PRDM1 MAP3K8 SLC40A1 INSL5 TRPM7 A1BG PRKN REG3G TNC SGPL1 CEBPE MFSD8 GIP IL36A TBK1 IFRD1 ACVRL1 UROS MAPK14 RNF20 CUX1 KITLG PSG1 BRD2 EOMES DPP4 CSK DNMT3B SOX4 MED7 GRIN1 MC1R NFKBIB ITGA4 ETV6 MMP19 TNF TRPV4 FFAR3 TIGAR DUSP5 JPH2 ALOX15B RSL1D1 IFNGR2 IRF5 LBP STUB1 AIFM1 C5AR1 FERMT1 LILRB1 HOXA9 GCG ETS1 DNMT3A SIRT4 THPO MAP2K7 CYP2E1 RAG1 CYBC1 BMP4 NLRC4 PTGER1 H3C6 NR4A1 MKNK2 TLR8 RORC CDC73 NR4A2 EMD PTPRE ITGA3 L2HGDH FES PHF19 MIF CCR5 RGMB ITGB3 ZC3H12C FGF8 IL15 MOG IRF8 GPHB5 B2M MAP3K5 ZC3HAV1 KDM3A EPSTI1 HSPA4 CLUH S100A9 ITGB4 PRNP HIBCH PRKCI TRIM38 PDK2 SERPINE1 BMPR1B TCF4 DCN MASTL HDGF IL21 SERPINA6 TCF7L1 NCF1 ZNF140 PIKFYVE TAF4B TNFRSF11B GLRX MAPKAPK2 FTH1 KDM2B CHRNA7 CEACAM6 VANGL2 CARD8 SNAI1 TBP TDO2 IFNG TREM1 PDGFRA NFATC2 PROCR NPM1 SFTPD ERBB2 CCL3L1 ADGRF5 SQSTM1 TWF1 JUN PPY KREMEN2 PTGS1 OPA1 TRIB2 PRKRA EFNA2 SLC14A2 P2RX7 CDK2 MAP3K1 MST1R MTHFR GRK3 RXRB NOG ANPEP RNF40 PTPRJ POLR2A RALGAPB TIMP1 OLFM4 MMP1 PSMB10 CLC GRIN3A KAT2B ATP8A2 LATS1 ARG1 ACOX1 NCOA3 GABARAP COL18A1 PYCARD TP73 HOXA11 DES PPT1 LAG3 TCIRG1 GBP5 PCSK9 TELO2 SOS1 CHADL ETS2 OVOL2 KCNE3 STAT5B IL2 GTF2B GRB10 THEMIS2 FKBP4 MAOA STAT2 ZNF143 RUNX2 GJA1 BMP15 TSC2 MYADM NFE2L2 P2RY4 IL31 ZDHHC12 TUT1 STAT1 DDOST GPLD1 PRKAG3 WDR1 CDKN2AIP EIF4E CNR1 ACO1 NFKBIZ SLC47A1 ANGPT1 KRT5 HDAC5 ELF1 GDF3 CCL2 PHF6 KLK10 PML CHRM1 OLR1 IL21R RAPGEF4 PIN1 EXO1 FZD6 MFSD2A BIRC3 TBX21 YAP1 TPH2 ETV7 WAS EHMT1 ARL16 RPL13A CHIC2 B4GALT1 BAZ2A DGKA TCL1A IFNLR1 NOD1 CCDC80 CD163 GNAI2 MUC2 PF4 UPF2 FAF1 SNTA1 IRX3 PDX1 FBXO3 IFNA2 IRF2 ANKS1A BDKRB1 DOK3 MYOCD ERCC4 FGF14 CNR2 PSMB9 MAVS IRAK4 TRADD TRIM14 KDR TIRAP APOE RIOX1 USP8 SAA1 IGFBP4 BMPER IL27 KRIT1 ERCC3 CALR CSF2RA RBPJ MMP13 NLRX1 SERPINE2 SLC39A8 SYT11 LIF IL10 ARNT2 IFIH1 TNIK HAPLN1 MYO1B SP1 TAP1 SNED1 NEIL2 ROCK2 SOX13 SHARPIN GPX1 ELF4 TYROBP RICTOR RACK1 SATB1 TAF10 TNFRSF10A RARB MZF1 UBE2D1 SLPI DYSF MR1 MST1 ITGA11 SNCA GJC1 FOXO3 POU4F1 CDC20 LDB1 EIF2AK2 EIF4EBP2 SECISBP2 JAK2 ESRRA CNBP IL17A TICAM1 CNOT7 HIVEP1 STK40 CEACAM21 PTGES MATK CALCA IRF7 DCLK1 SGPP1 CCR2 NTS LYN LTB4R FOXA2 PNPT1 FYN MEIS1 SUPT16H TNFRSF17 PDK4 S100A4 VIP SP110 TNFSF12 ACSL4 TLR7 ASXL1 GPX6 BACE1 CLIC4 PDCD4 TYRO3 RPSA B4GALT6 ADRA1A PDE4B ATN1 NPS BIRC5 SPRY1 EFEMP1 CSF2 TLR2 GATA2 HCAR2 FOXC2 SPINT2 STK3 TNFRSF1A CYB561A3 MET ADTRP IGFBP1 ENG SOS2 ITGAM GLA IRS1 CDX1 DIO3 LRBA PELI3 ORAI1 CPT1B IDH2 CAPN3 IFIT2 LRP2 SIAH1 INAVA POLB RB1 MOGAT1 CBFA2T3 ST14 MAZ PBX3 IFNA21 IFNGR1 CLU TNFSF9 PRKAA2 ANXA1 SLC4A1 FEM1A PAX1 ANXA11 ADAM12 PRC1 RSPO3 SFRP4 PLK2 NCOR1 PLAG1 APC PPIF CD81 IL5 PRF1 PTGDR AMELY GPSM1 FBXW7 LY96 CST3 IFNK MAT2A SPHK2 BCL3 VHL VASP PELP1 DLX1 HDAC7 CPTP STAT5A TEAD4 POPDC2 AIMP1 DIPK1C EGR2 KCNIP3 DEPDC1 PARK7 EFNA4 MAPKAPK3 RNF167 IL12A ADCY3 CYLD CD24 CLEC11A PLK4 CES1 GPER1 CARD14 SERPINA1 RASGRF1 AHI1 PRPF4 CYP27B1 MYD88 IL18 SOCS1 ADRA1B CNPY3 NCOR2 RCAN1 IFNAR1 BACH2 HIF1AN SSTR2 ATG3 S1PR2 TARDBP STAP2 TIPE2 MAPK11 TRAF6 GNA15 BCL2L1 KRT16 PEX5L DSCAML1 NCF4 CDKN1B UBAP1 CDKN1A HPX BRMS1 C1QL1 SMAD7 SPRY2 FCGR2A RNF138 TGFA SENP3 IL1R1 PHLPP1 F7 GPHA2 NR2F6 LTB AKT2 PTH TET3 NOX4 RAC1 SLC3A2 PPP4C F2R POSTN NR5A2 CCDC3 PPP3CA PSEN2 CCR1 AQP4 CXCL1 PDYN IFI16 NR3C1 SIGLEC8 KCNK13 CLEC7A CXCL3 NLRP7 C1QTNF6 DDB1 SFRP5 ETV5 TRIM23 FGFR4 MAP1LC3B USF1 AHR GADD45A LGALS9 CTSE KLHL21 SRF CXCL8 TLR1 SLC27A4 SIAH2 TNFRSF1B ANKS6 CHCHD2 CD44 HERC2 HBB UBE2W NRAS FOXL2 CUBN LETMD1 PELI1 BNIP3L INS SMPD1 LTA XDH TCF7 MYOC IL13RA2 DNASE2 IKZF3 IKZF1 GNA13 AZU1 MMP14 LAPTM5 HEPACAM CCL3L3 ZC3H12A CARD18 PPRC1 PLAT C5AR2 INTS11 MUC1 SS18 BCL2L11 ITGA5 SPTBN1 PCBP2 PLA2G4E TNFRSF12A NTN1 TTL BPIFA1 PTGDR2 STAT4 MCU LRRC8E DEK HAS2 LTF CD53 ADAM9 CD1A HDAC9 PLEK2 RPS6KA5 GLB1 ITGB2 AR NFIX BACH1 BGN HSPA9 NODAL CCBE1 HDAC1 GABARAPL2 LAMA1 RC3H1 MLX HHEX DIO2 MYO6 GHSR PDCD1 EBF1 TMEM106A HADHA NAB2 RAB5B CASP4 MAP2K5 MYT1 IL36G PPP1CA KRT1 ZFP36 IFITM3 JUND HDAC2 RAG2 PAIP1 GNAS PTH1R GUCY1A1 TFCP2L1 GNAI3 GRM5 IRAK3 GNRH1 NPPA ATG7 CXADR TONSL EGF CXCR2 PMM2 USP18 PRKAR2B IL2RG DCTN4 SLC6A3 HYAL1 ZNF410 CEBPD CD200 OSTM1 TSC22D3 MARCO INHA MDM2 SMAD3 NPVF SPHKAP IL1RN CORT TLR4 LYZ MAFA MNT KRAS PPIP5K1 IL25 TBX3 EMC2 PHACTR1 ADM2 IL4 MSTN IL33R S100P SUMO2 WFDC1 LPL SLC33A1 SPRING1 RYK PTGS2 CARD9 IL17F KLF2 CASP1 BCOR HIVEP2 AGGF1 DSCAM RAB4A RAF1 AXL IRF9 GPBAR1 CDX2 NAAA ELANE DHX36 GAS7 KRT14 PLEKHA1 NKX3-1
Column: iai.00065-25-s0004.xlsx-S2_Mus_Pero_IPA_Results-Upstream_Regulator

Paper: PMC11977304
